Paper: PMC11536036
Source: Rummagene, which extracts columns of genes from supplementary tables. Genes are given as human symbols even where the study used another organism, and not in the table's order.

Column: mmc1.pdf-1-Primers
Genes (5): FABP5, LCN1, GAPDH, OBP2B, OBP2A
